Paper: PMC11352526
Gene lists read by software from the paper's tables and supplementary files (Rummagene). Names were converted to human gene symbols, whatever the organism studied; row order is not kept.

Column: cells-13-01316.nxml-Table_1-Protein_Target
Genes (7): ACTN1 CKAP5 CTNNA1 FGFR1 PTPRM VEGFA VIM
